Source: Rummagene, which extracts columns of genes from supplementary tables. Genes are given as human symbols even where the study used another organism, and not in the table's order.

Genes (8): AR MYC NKX3-1 PIK3CA PIK3CB TMPRSS2 TP53 ZBTB16
Column: mmc1.docx-1-Predictor

Paper: PMC13524584
